Paper: PMC10951999
Gene lists read by software from the paper's tables and supplementary files (Rummagene). Names were converted to human gene symbols, whatever the organism studied; row order is not kept.

Column: fpls-14-1265432.nxml-Table_1-Treatments; fpls-14-1265432.nxml-Table_2-Treatments
Genes (5): SLC25A5 C2 C3 CD4 CD1A
